Paper: PMC9194448
Gene lists read by software from the paper's tables and supplementary files (Rummagene). Names were converted to human gene symbols, whatever the organism studied; row order is not kept.

Column: Table3.XLS-Sheet1-Unnamed_3
Caption: Click here for additional data file
Genes (74): ACAA1 ADAR ALDH2 ARHGAP1 B4GALT5 BST2 CARD16 CAT CEBPB CHST15 CNN2 COTL1 CYBA CYTH4 DENND5A DHRS13 DOK3 DOP1B DTX3L DUSP6 ERF FNDC3B FRAT1 GAA GNG10 IFITM2 IFITM3 IL4R IL6R IQGAP1 LILRB1 MAP3K11 MARCKS MCOLN1 MEGF9 MS4A6A MSRB1 MVP MXD1 MYO1F NABP1 NAMPT NDUFB6 NIBAN1 NMI NUAK2 PGD PLCB2 PLEKHO1 PLXNC1 PPP1R9B PRR13 PXN RAB5C RGS19 RNF149 RNF166 RTN4 SLC43A2 SNX27 SORL1 SRGN TAP1 TIMP2 TMEM154 TNFRSF10C TNFSF10 TOPORS TRIOBP UBL5 VCAN VMP1 WARS1 ZFP36L1

Column: Table1.XLS-TS1-Unnamed_1
Caption: Click here for additional data file
Genes (133): ACAA1 ADAM8 ADAR ALDH2 ALOX5 ALOX5AP APBB1IP APOBR ARHGAP1 B4GALT5 BASP1 BCL2A1 BEST1 BST2 C19orf38 C5AR1 CARD16 CAT CD33 CEACAM3 CEBPB CFP CHST15 CMTM2 CNN2 COTL1 CSF2RB CSTA CYBA CYTH4 DEF8 DENND5A DHRS13 DOK3 DOP1B DPEP2 DTX3L DUSP6 ERF FES FNDC3B FRAT1 GAA GMFG GNA15 GNG10 HSPA1A IFITM1 IFITM2 IFITM3 IGSF6 IL4R IL6R IQGAP1 IRF9 JAML LGALS9C LILRA2 LILRB1 LILRB2 LILRB3 LMTK1 LPCAT2 LRRC25 LRRK2 LY96 MAP3K11 MARCKS MCOLN1 MEGF9 MGAM MNDA MS4A6A MSRB1 MVP MXD1 MYD88 MYO1F NABP1 NAMPT NCF2 NCF4 NDUFB6 NIBAN1 NMI NUAK2 PGD PILRA PLAUR PLCB2 PLEKHO1 PLXNC1 PPP1R9B PROK2 PRR13 PXN RAB5C RAB5IF RGS19 RHOG RNF149 RNF166 RTN4 S100A11 S100A8 S100A9 SECTM1 SELL SEMA4A SH2B2 SH2D3C SLC43A2 SLC7A7 SNX27 SORL1 SPI1 SRGN STAT5A TAP1 TIMP2 TMEM140 TMEM154 TNFRSF10C TNFSF10 TNFSF13 TOPORS TRIOBP TYROBP UBL5 VCAN VMP1 WARS1 ZFP36L1
